Gene lists read by software from the paper's tables and supplementary files (Rummagene). Names were converted to human gene symbols, whatever the organism studied; row order is not kept.

Genes (121): ABCB1, ABCG2, ACE, ADAM17, ADAM8, ALCAM, ALK, ANPEP, ART1, ART4, ATP1B3, B3GAT1, BCAM, BMPR1A, BMPR1B, BSG, BST1, BTLA, BTN3A1, C5AR1, CCR1, CCR2, CCR3, CCR4, CCR5, CCR6, CCR7, CCR8, CCR9, CD109, CD14, CD151, CD160, CD163, CD164, CD177, CD180, CD19, CD1A, CD1B, CD1C, CD1D, CD1E, CD2, CD200, CD207, CD209, CD22, CD226, CD24, CD244, CD247, CD248, CD27, CD274, CD276, CD28, CD300A, CD300C, CD302, CD33, CD34, CD36, CD37, CD38, CD3D, CD3E, CD3G, CD4, CD40, CD40LG, CD44, CD46, CD5, CD52, CD53, CD55, CD58, CD59, CD6, CD63, CD68, CD69, CD7, CD70, CD72, CD79A, CD79B, CD80, CD81, CD82, CD84, CD86, CD8A, CD8B, CD9, CD93, CD96, CD99, CDCP1, CDH1, CDH2, CDH5, CEACAM1, CEACAM3, CEACAM5, CEACAM6, CEACAM8, CLEC10A, CLEC4C, CLEC4M, CR1, CR2, CRTAM, CSF1R, CSF2RA, CSF2RB, CSF3R, CSPG4, CTLA4, CXCR1
Column: ncomms11945-s2.xlsx-Sheet1-Unnamed_2
Caption: Supplementary Data 1List of 386 surface markers screened via single cell analysis, with percent (%) of total hASCs expressing the gene and the median Ct value

Genes (127): ACKR1, ADGRE2, CD101, CXCR2, CXCR3, CXCR4, CXCR5, CXCR6, DDR1, DDR2, DPP4, ENG, ENPEP, ENPP3, ENTPD1, EPCAM, ERBB2, EVI2B, F11R, F3, FAS, FASLG, FCAMR, FCAR, FCER2, FCGR1A, FCGR2A, FCGR2B, FCGR2C, FCGR3A, FCGR3B, FCRL1, FCRL2, FCRL3, FCRL4, FCRL5, FGFR1, FGFR2, FGFR3, FGFR4, FLT3, FUT3, FUT4, FZD10, FZD4, FZD9, GGT1, GP1BA, GP1BB, GP5, GP9, GYPA, GYPB, GYPC, HMMR, ICAM1, ICAM2, ICAM3, ICAM4, ICOS, ICOSLG, IFITM1, IFNGR1, IGF1R, IGF2R, IGLL1, IGSF8, IL10RA, IL10RB, IL12RB1, IL13RA1, IL13RA2, IL17RA, IL18R1, IL18RAP, IL1R1, IL1R2, IL21R, IL2RA, IL2RB, IL2RG, IL3RA, IL4R, IL5RA, IL6R, IL6ST, IL7R, IL9R, INSR, ITGA1, ITGA2, ITGA2B, ITGA3, ITGA4, ITGA5, ITGA6, ITGAD, ITGAE, ITGAL, ITGAM, ITGAV, ITGAX, ITGB1, ITGB2, ITGB3, ITGB4, JAG1, JAM2, KDR, KEL, KIR2DL1, KIR2DL4, KIR2DS2, KIR2DS4, KIR3DL1, KIR3DL2, KIR3DL3, KIR3DS1, KIT, KLRB1, KLRC1, KLRC2, KLRD1, KLRK1, L1CAM, LAG3, PTGDR2
Column: ncomms11945-s2.xlsx-Sheet1-Unnamed_7
Caption: Supplementary Data 1List of 386 surface markers screened via single cell analysis, with percent (%) of total hASCs expressing the gene and the median Ct value

Genes (120): LAIR1, LAIR2, LAMP1, LAMP2, LAMP3, LIFR, LILRA1, LILRA2, LILRA3, LILRA4, LILRA5, LILRA6, LILRB1, LILRB2, LILRB3, LILRB4, LILRB5, LRP1, LY75, LY9, MCAM, MELTF, MME, MPL, MRC1, MRC2, MS4A1, MSR1, MST1R, MUC1, NCAM1, NCR1, NCR2, NCR3, NECTIN1, NECTIN2, NECTIN3, NGFR, NRP1, NT5E, PDCD1, PDCD1LG2, PDGFRA, PDGFRB, PECAM1, PLAUR, PLXNC1, PRNP, PROCR, PROM1, PSG1, PTGFRN, PTPRC, PTPRJ, PVR, RHAG, RHCE, RHD, S1PR1, SDC1, SDC2, SELE, SELL, SELP, SELPLG, SEMA4D, SEMA7A, SIGLEC1, SIGLEC5, SIGLEC6, SIGLEC7, SIGLEC9, SIRPA, SIRPB1, SIRPB2, SLAMF1, SLAMF6, SLAMF7, SLAMF8, SLC3A2, SLC44A1, SLC4A1, SPN, TEK, TFRC, THBD, THY1, TLR1, TLR10, TLR2, TLR3, TLR6, TLR8, TLR9, TNFRSF10A, TNFRSF10B, TNFRSF10C, TNFRSF11A, TNFRSF12A, TNFRSF13B, TNFRSF13C, TNFRSF14, TNFRSF17, TNFRSF18, TNFRSF1A, TNFRSF1B, TNFRSF21, TNFRSF4, TNFRSF8, TNFRSF9, TNFSF10, TNFSF11, TNFSF13B, TNFSF14, TNFSF4, TNFSF8, TREM1, TSPAN7, VCAM1, VPREB1
Column: ncomms11945-s2.xlsx-Sheet1-Unnamed_12
Caption: Supplementary Data 1List of 386 surface markers screened via single cell analysis, with percent (%) of total hASCs expressing the gene and the median Ct value

Paper: PMC5512622
